Paper: PMC11473100
Gene lists read by software from the paper's tables and supplementary files (Rummagene). Names were converted to human gene symbols, whatever the organism studied; row order is not kept.

Column: elife-92925-supp1.xlsx-Sheet1-Down
Genes (600): AAMP, ABCA3, ABCA6, ABCA7, ABCA8, ABHD15, ABHD8, ABI2, ACADSB, ACE, ACP6, ACTR1B, ADAM10, ADAMTS1, ADAMTSL1, ADCY4, ADGRL4, ADH1B, ADM, AGMO, AK3, ALCAM, ALDH3A2, ALDH9A1, AMIGO1, AMT, ANKMY2, ANKRD29, ANKRD30B, ANKRD33B, ANXA1, ANXA10, AOX1, AP1G2, APOBEC3C, APPL2, ARHGAP22, ARID2, ARNT2, ARPC1A, ARSK, ARV1, ARVCF, ASS1, ASXL1, ATF1, ATF6B, ATP1A2, ATP5MG, ATP6V0E2, AVPI1, BBLN, BBS10, BDH2, BHMT, BMERB1, BNIP3L, BUD13, C10orf143, C19orf12, C1GALT1, C1RL, C1orf56, CACNA2D4, CACYBP, CALCOCO1, CAMK2D, CAST, CASTOR2, CAT, CAVIN2, CBR3, CBX7, CCDC69, CCDC8, CCDC85B, CCDC85C, CCDC9B, CCL13, CCN5, CCND1, CD151, CD4, CD9, CD99L2, CDC42EP2, CDK15, CDNF, CEBPD, CETN2, CFAP418, CHDH, CHMP4A, CIART, CLCA2, CLDN11, CLIP4, CLK2, CLMP, CMBL, CMTM6, CMYA5, COA8, COL28A1, COL7A1, COL8A2, COPG2, COQ6, COX7C, CPA4, CPLANE2, CPNE7, CPSF1, CREBL2, CREG1, CRELD1, CRLF1, CROCC, CRYL1, CSDC2, CTC1, CTSD, CTSO, CYB5A, CYP27A1, CYTIP, CZIB, D2HGDH, DCTN1, DDAH1, DDRGK1, DDX50, DERA, DGKI, DHRS1, DHX40, DKK1, DLX3, DLX6, DMGDH, DMRTA1, DNAH14, DNAJC27, DNAJC4, DNALI1, DNMBP, DOCK5, DRAP1, DSEL, DUSP6, EAPP, ECHS1, ECI2, EEPD1, EFNA5, EGFR, EGR1, EGR3, EIF2D, ELK3, ELL2, ELOVL3, ENG, EPHA2, EPHA4, EPM2AIP1, ERBB3, EREG, ERP29, EVI2A, EXTL2, FAAP100, FAM161B, FAM171A1, FAM171B, FAM193B, FAM20C, FAM228B, FBXO17, FDXR, FGF18, FGF5, FGFR1, FHL2, FIG4, FJX1, FKBP3, FN3K, FNBP4, FNDC3A, FOSL1, FOXC1, FOXE1, FRMPD4, FUZ, FYCO1, FZD2, GALM, GALNT12, GALNT18, GAMT, GAP43, GATD1, GCHFR, GCLC, GCSH, GDF5, GDF6, GFPT2, GGA3, GLTP, GMCL1, GMPR, GNPTAB, GOLGA8R, GOLPH3L, GPR108, GPR39, GPR88, GPX4, GREM2, GRIA1, GSPT2, GTF3A, GYPC, H1-2, HEXIM1, HFE, HIBADH, HIF1AN, HINT3, HMGA2, HMGN3, HOXA10, HOXA5, HOXC10, HOXC6, HOXD11, HRCT1, HSBP1L1, HSD17B11, HSD17B8, HSDL2, HTR2B, IARS2, IER5, IFFO1, IFITM2, IFT70A, IFT88, IFTAP, IGFBP1, IGFBP6, IL17RE, IL6ST, ING3, INHBB, IQCB1, IQSEC2, IRX3, IRX5, ISM1, ITGA10, ITGA6, ITGAE, IVD, JADE1, JCHAIN, JMJD1C, JUN, KCND1, KCNMA1, KCNN4, KCTD11, KL, KLF4, KLHL22, KRT14, KRT19, KRT33B, KRT34, KRT8, KRTAP1-5, KRTAP2-3, LACTB2, LDHA, LDOC1, LIMK1, LMF1, LOC728392, LOXL1, LOXL4, LRATD1, LRRC75A, LRRK2, LRTOMT, MALL, MAML3, MAN1A1, MAN1C1, MAN2A1, MANSC1, MAPK13, MAPK3, MBOAT2, MCUB, MED28, MEGF9, MET, METTL27, MFF, MFHAS1, MICU2, MILR1, MIMS2, MLLT1, MMP2, MOAP1, MOCS2, MOK, MOXD1, MPP4, MRPL10, MRPL45, MRPL53, MRPS14, MRPS6, MT1E, MT2A, MTERF4, MYO18A, MYOZ2, MYPN, MYSM1, NAA38, NAALADL1, NAB2, NABP1, NADSYN1, NBPF11, NDUFA3, NET1, NIBAN2, NINJ1, NIPAL2, NIPSNAP1, NLRC3, NME3, NMRK1, NPDC1, NR4A2, NSA2, NT5DC1, NT5E, NTPCR, NUDT6, OAZ1, OAZ2, OCIAD2, OSR1, OXCT1, OXCT2, P2RY6, PACS1, PAM, PAPLN, PARP4, PAXX, PBX2, PCBD1, PCOLCE, PCYOX1, PDGFC, PDGFD, PDGFRA, PDK2, PDK4, PEBP1, PERP, PFDN4, PFN2, PGM1, PGS1, PHF21A, PHKG1, PHLDA1, PIAS3, PIBF1, PIM2, PINK1, PIP4K2B, PITX1, PKD1L1, PLAAT3, PLAAT4, PLCH2, PLD6, PLEKHA2, PLEKHG4, PLPBP, PNMA8A, POLL, POLR2A, POLR2I, POLR2L, PPP1R35, PPP1R3G, PRDM8, PRDX2, PREX1, PRKAA2, PRKAR2B, PRKCA, PRKCH, PRR16, PRRT3, PRSS3, PSPC1, PTGES, PTPRQ, PTTG1IP, PTX3, PXN, PYROXD2, R3HCC1, RAB13, RAB34, RAC2, RAD50, RAET1G, RAPGEFL1, RARG, RASA1, RBKS, RBM43, RCAN2, RDH10, RECK, RGS4, RIN1, RMND1, RNF112, RNF130, RNF208, ROBO3, ROM1, ROS1, RPL28, RPS14, RPS27L, RPS29, RWDD1, S100A10, S100A6, S1PR1, SACK1G, SAV1, SCAMP4, SCX, SDC4, SDHAF4, SDK1, SELENBP1, SEMA3B, SEMA3C, SERTAD1, SERTAD4, SFRP1, SFXN3, SH2D4A, SH3BGRL3, SH3BP5, SHANK2, SHOX, SHROOM2, SIGLEC15, SIRPB1, SKIC2, SLC16A2, SLC16A4, SLC1A1, SLC20A1, SLC22A4, SLC25A23, SLC25A27, SLC25A29, SLC2A4RG, SLC49A4, SLC5A3, SLC7A14, SLC7A8, SLC9A1, SLC9A5, SLFN5, SMAD6, SMIM3, SNAPC1, SNAPC5, SNRNP25, SOCS3, SOX9, SPATA31H1, SPATA4, SPG7, SPRED3, SPTLC3, SRGAP1, SRGN, SRSF5, SRSF6, ST3GAL5, STARD5, STAT6, STEAP1, STEAP3, STK16, STKLD1, STMN1, SVIP, SYNE3, SYNM, SYT11, TAF10, TAS1R3, TBL1XR1, TCAF1, TCF7, TGFBR3, THAP12, THOC1, TIA1, TK2, TM7SF2, TM7SF3, TMEM123, TMEM158, TMEM170B, TMEM38A, TMEM42, TMEM50B, TMSB10, TMSB4X, TMT1B, TMX4, TNC, TNFAIP8, TNFRSF10C, TNFRSF14, TNFRSF1B, TNFRSF21, TOM1L1, TOMM34, TOR4A, TOX, TPK1, TRANK1, TRNP1, TSPAN5, TSPYL1, TTC9, TXK, UBA6, UBL3, UBXN4, UGCG, UHRF2, UMAD1, UNC119B, USP54, UXS1, VAMP5, VAMP8, VASN, VDR, VEGFB, VEGFC, VIT, VMA22, VTI1B, WDFY2, WDR83OS, XG, YIPF3, YPEL3, ZBTB12, ZC3H7B, ZCRB1, ZDHHC2, ZDHHC7, ZFP3, ZFP36L2, ZNF106, ZNF117, ZNF397, ZNF441, ZNF490, ZNF524, ZNF624, ZSWIM3, ZXDB

Column: elife-92925-supp1.xlsx-Sheet1-Unnamed_1
Genes (291): ABTB2, ACAN, ACTG1, ACTN1, ADAMTS10, ADAMTS2, ADAMTS5, AEBP1, AGT, ALDH18A1, ALDH1L2, ALDH2, ALG11, ANTXR1, ARF4, ARHGAP23, ARHGEF17, ARHGEF19, ARID5B, ARL4D, ARMH4, ASNS, B3GALNT2, BLOC1S6, BRD4, BTBD19, C17orf107, C1QTNF12, CABLES1, CALHM5, CALU, CCN1, CCN2, CCN4, CDH15, CDKN1C, CERK, CFDP1, CHAC1, CHRNE, CHST3, CHSY3, CKB, CLASP2, CNN1, CNN2, COL14A1, COL1A2, COL3A1, COL4A1, COL4A2, COL5A1, COL5A3, COPG1, CORIN, CREB3L1, CRYAB, CTSF, DACT1, DAP, DDIT4, DDR2, DDX17, DEPP1, DEPTOR, DLGAP4, DNAJB4, DOCK1, DSE, DSP, DTD2, EDNRA, EFHD1, EFNB1, EIF1, EIF4EBP2, ENDOD1, EOGT, EPAS1, ERRFI1, ETV6, FAM107B, FAM114A1, FBN2, FERMT2, FLNA, FMOD, FOXK1, FSTL1, FSTL3, FYRD1, GABARAP, GADD45B, GAS1, GSN, HAPLN3, HCN2, HECA, HEG1, HERPUD1, HES1, HMCN1, HR, HSPB1, HSPB2, HSPB6, HTRA1, IBTK, ID3, ID4, IDH2, IGFBP7, IL13RA1, INHBA, INTU, IPO7, ITGA1, ITGA11, ITGB5, ITPRIPL2, JAG1, JAZF1, KDELR2, KDM5B, KDM7A, KIAA1755, KIF26B, KIF5B, KLF7, KLF9, KLHL29, KSR1, LAMA5, LAMC1, LASP1, LDLRAD2, LITAF, LMAN1, LMBRD1, LMOD1, LOXL3, MAML2, MAN1A2, MAP1B, MAP3K2, MARCKSL1, MCAM, MCU, MEDAG, MEX3C, MIB1, MMP11, MOCS1, MPC1, MPRIP, MPST, MSRB1, MTCL2, MTHFD2, MXD4, MYL6, MYL9, MYO1E, NACAD, NAP1L3, NARS2, NDST1, NNMT, NOTCH3, NPTXR, NUAK1, OST4, PALMD, PAPPA, PARVA, PAWR, PCDHB13, PCDHB14, PCSK7, PDGFRB, PDLIM5, PDLIM7, PHF20, PIK3CA, PLAC9, PLEKHH2, PLPP1, PLXNA2, PLXND1, PNN, PPIC, PPP1R14A, PRDM11, PRDX6, PRRX1, PRRX2, PTCH1, PYCR1, QKI, RAB23, RAB31, RAB4A, RASL10B, RBM3, RCN1, REXO2, RGPD3, RHOB, RIDA, RILPL2, RIMS3, RNF11, ROCK1, ROGDI, ROR1, RPL18A, RPL24, RPS16, RSL24D1, RTL8C, RTN2, RUSF1, RWDD2B, SARM1, SBDS, SCRG1, SDC2, SEC63, SELENOM, SELENOW, SEMA5A, SESN1, SESN2, SETD7, SHISA4, SHMT2, SIX1, SLC1A4, SLC2A10, SLC2A13, SLC7A5, SMYD2, SND1, SNTA1, SNX18, SOX4, SPAG17, SPARC, SPON1, SRGAP2B, ST6GALNAC6, STAM2, STX12, SYAP1, SYNPO2, SYT15, TBC1D12, TBC1D8B, TCEAL4, TCF7L1, TENT5B, TGFB1I1, THBS3, THY1, TINAGL1, TMEM119, TMEM176A, TMEM263, TMEM43, TMEM59L, TMOD3, TNFAIP1, TNRC18, TNS3, TPM2, TRIB2, TSC22D3, TSEN15, TUG1, UBR1, ULK1, UTP14C, VPS51, WDR1, XBP1, XPOT, ZBTB41, ZCCHC14, ZFAND5, ZFR, ZNF154

Column: elife-92925-supp1.xlsx-Sheet1-Unnamed_2
Genes (363): A2M, ADAMTS3, ADAMTSL4, ADCY2, ADIRF, ADRA2C, AHR, AK1, ALPK2, ALX4, ANGPTL2, ANKH, APPL1, ARB2A, ARF5, ARGLU1, ARHGEF35, ARHGEF5, ARL2BP, ARL6IP5, ARRDC3, ASAP3, ASB1, ASPN, ATG14, ATP8B1, ATP9A, B3GALT2, B4GALT1, BAMBI, BRD3OS, BRINP1, BTBD8, BTG2, C12orf76, C1orf167, C1orf198, C1orf21, C4B, C5, CA11, CAPZB, CCDC170, CCDC80, CCNI, CCNL2, CD200, CD248, CDH6, CDKN1A, CDKN1B, CES2, CFD, CFH, CHMP3, CIRBP, CITED2, CLEC3B, CLIC4, CLK1, CNKSR3, CNTNAP2, COL12A1, COL15A1, COL21A1, COMP, COX7A1, CPE, CPZ, CRISPLD1, CST6, CSTA, CTNNAL1, CYP1B1, DBP, DCAF17, DDB2, DELE1, DES, DGKA, DHRS3, DIRAS1, DLX5, DNAH1, DOP1B, DPY19L3, ECM2, EEA1, EEF1G, EEF2, EFHC1, EFNB2, EIF3E, EIF3F, ENPP4, EPHB6, ERGIC1, FAM20A, FAM43A, FAM8A1, FBLN1, FBN1, FGF7, FGFR2, FHL1, FLG, FNDC1, FNDC4, FNTA, FOXO1, FRAS1, FTO, FZD1, GALNT5, GAS6, GJA1, GLIPR1, GLS, GNA14, GNG12, GOLGA8A, GOLGA8B, GOLM2, GPC4, GPRC5A, GPX1, GRAMD2B, GSTM3, GTF2H5, GXYLT2, HAPLN1, HDDC2, HEBP2, HNMT, HOXD10, HOXD9, ID2, IFITM10, IGBP1, IGFBP2, IGFBP4, IGFBP5, IL11RA, IMPDH2, INS-IGF2, JAM2, KAZALD1, KCNB1, KCNK15, KCNK2, KCNS2, KIF3B, KLF3, KLHDC2, KLHL24, KLHL36, KLHL7, KRT16, LBH, LRP1, LRRN4CL, LTBP2, LUM, LXN, MAB21L2, MACF1, MAK16, MAP1A, MAP3K14, MAP3K7CL, MASP1, MAVS, MBNL2, MBTPS1, MESD, MFAP5, MGARP, MMP24, MRC2, MST1, MT-ATP6, MT-ATP8, MT-CO1, MT-CO2, MT-CO3, MT-CYB, MT-ND1, MT-ND2, MT-ND3, MT-ND4, MT-ND4L, MT-ND5, MT-ND6, MXRA8, MYO10, MYO1D, N4BP2, NALCN, NANOS1, NAP1L1, NBPF1, NBPF10, NBPF12, NBPF15, NBPF8, NDNF, NEDD9, NEGR1, NEK7, NLRP10, NMNAT1, NOG, NOP53, NYNRIN, OLFML3, OMD, OXTR, PABPC3, PDE4DIP, PDE5A, PDLIM2, PFDN5, PGRMC2, PIEZO2, PJA2, PLCD1, PLCD3, PLPP3, PNMA8B, POLR2M, PPL, PPP1R3C, PRKCI, PRSS12, PTGIS, PTPN14, RAB3B, RACK1, RAD52, RANBP9, RASSF9, RHOD, RNF141, RNF41, RPL10A, RPL11, RPL13A, RPL18, RPL23, RPL27, RPL27A, RPL29, RPL3, RPL30, RPL37, RPL37A, RPL39, RPL4, RPL7, RPL7A, RPLP1, RPS11, RPS12, RPS13, RPS17, RPS18, RPS2, RPS20, RPS21, RPS23, RPS25, RPS26, RPS27, RPS3A, RPS4X, RPS5, RPS8, RPTN, RYBP, SAMD11, SAMTOR, SDC3, SELENOP, SEMA4G, SERAC1, SERF2, SERPINE2, SERPINF1, SERPING1, SESN3, SH3BGRL, SH3RF1, SLC14A1, SLC1A7, SLC25A4, SLC25A6, SLC27A1, SLC2A12, SLC38A2, SLC3A1, SLC6A6, SLITRK6, SMO, SNRPN, SNX6, SPATA18, SPCS3, SPIN3, SRSF8, SSC5D, SSH3, STARD7, STK17B, STMN3, STN1, STX6, STX7, STXBP5, SVEP1, SYNC, TAF7, TBX18, THBS1, THBS2, TIMP2, TIMP3, TLCD2, TM4SF1, TM4SF20, TMEM8B, TNFRSF10D, TNFRSF11B, TNFRSF19, TNFSF12, TNXB, TOMM7, TP53I11, TPD52L2, TRAM1, TRAM2, TRH, TSPAN18, TSPYL2, TSPYL4, TTLL3, TXNIP, UBAC2, UFC1, UFL1, UGGT1, USO1, VSIR, VTN, VWA8, WWC2, XPC, ZBED6, ZCCHC24, ZFHX4, ZNF10, ZNF627, ZNF862, ZNF880

Column: elife-92925-supp1.xlsx-Sheet1-Up
Genes (771): AACS, ABCA4, ABT1, ACAN, ACBD3, ACOT1, ACOT2, ACTC1, ACTG2, ACTN1, ACTR10, ACTR3, ADA, ADAMTS10, ADAMTS12, ADAMTS2, ADAMTS4, AEBP1, AFP, AGPAT5, AGT, AHCTF1, AHSA1, AIMP2, ALDH1A3, ALDOA, ALKBH7, ANKFY1, ANKRD52, ANKRD54, ANXA11, AP3D1, AP3M2, AP5Z1, APCDD1L, APEX2, APOL6, ARF4, ARFIP2, ARHGAP31, ARHGAP42, ARHGEF10L, ARHGEF17, ARHGEF25, ARL4C, ARL6IP4, ARL8B, ARSJ, ATOX1, ATP13A1, ATP1A1, ATP5F1B, ATP6V1G1, AUP1, AVEN, B2M, B3GALT6, BAK1, BATF3, BCAR1, BDP1, BFAR, BLMH, BLOC1S3, BLOC1S4, BMP1, BMP8A, BMS1, BOD1, BOLA2, BOP1, BRPF3, BYSL, BZW2, C19orf47, C1orf122, C1orf52, C3orf80, C4orf46, C6orf132, CALHM5, CAND1, CANX, CARS1, CASP7, CCDC152, CCL26, CCN2, CCNYL1, CD58, CDC23, CDC34, CDC37, CDC42EP5, CDK17, CDK2, CDK2AP1, CDKN2B, CDR2L, CDYL, CEBPZ, CFL1, CGAS, CHAC1, CHCHD10, CHCHD2, CHMP1B, CHN1, CHPF, CHPT1, CHST3, CHST7, CHSY1, CHSY3, CHUK, CISD2, CKAP4, CLPP, CMAS, CMPK1, CNN1, CNOT10, CNPY2, COA3, COL14A1, COL1A2, COL24A1, COL27A1, COL3A1, COL4A1, COL4A2, COL5A1, COL5A2, COL5A3, COL6A1, COL6A2, COLGALT1, COPG1, COQ10B, CPNE2, CPPED1, CREB3L1, CRTAP, CRY1, CRYAB, CSNK2A3, CSRNP2, CTHRC1, CTNNBL1, CTPS1, CTSZ, CUEDC1, CX3CL1, CXCL12, CYB5R3, CYB5R4, CYBA, CYGB, CYTH3, DACT1, DCHS2, DCLK2, DCP2, DCUN1D5, DDN, DDX1, DDX18, DDX21, DDX52, DDX56, DEGS1, DGCR6, DHPS, DHX15, DHX16, DIMT1, DISP2, DKK3, DMXL2, DNAJB12, DNAJC1, DNASE2, DNMT3B, DSG2, DSP, DTX4, DUSP5, DUSP7, DUSP8, DUT, DYNC1LI1, DYNLT1, DYRK2, E2F6, EBF4, EBNA1BP2, ECE1, ECE2, EDNRA, EFHD1, EHD3, EHD4, EI24, EIF2B5, EIF4EBP1, ELN, ELOA, ELOVL2, EMC1, EMC2, EMC7, EMC8, EMILIN1, EMILIN2, EN1, ENC1, ENDOG, ENOPH1, ENPEP, ENPP2, EPAS1, EPOP, EPS8, ERF, ERFE, ERMN, EXT1, EXTL3, F2R, F8A3, FABP5, FAM171A2, FAM177A1, FAM241A, FAM89A, FARSA, FBLN2, FBLN7, FBRSL1, FEM1A, FH, FIBIN, FKBP11, FKBP4, FLT1, FMOD, FNDC10, FOSL2, FOXF2, FOXK1, FOXS1, FSCN1, FSTL3, FTL, FZD8, FZD9, G0S2, GAL3ST4, GALK1, GDF15, GDI1, GGCT, GMPPA, GNB2, GNL2, GOLT1B, GPATCH3, GPC1, GPR180, GPX7, GRIN2D, GRK2, GRK3, GRK5, GSK3A, GSTP1, GTF2B, GTF2E2, GTF3C6, GTPBP4, GUCY1B1, GUF1, HACD1, HAPLN3, HBEGF, HES1, HES4, HHIPL1, HIRA, HLX, HM13, HMCN1, HMGXB3, HPS6, HS1BP3, HS6ST1, HSPA2, HSPB1, HSPB2, HTATIP2, HTRA3, HUS1, HYOU1, ICAM3, ICAM5, ID3, ID4, IDH2, IER3IP1, IFFO2, IFIT5, IFNGR1, IGFBP3, IGFBP7, IKBIP, IL15RA, IL1R1, IL26, IL32, IL4I1, IL7R, IMP4, INAFM1, INHBA, INTS13, INTS15, INTS5, IPO13, IQGAP1, IRF2BP1, ISG20, ITGA1, ITGA11, ITGB3, ITPA, ITPR2, JAG1, JPH2, JUNB, KCNC4, KCNE4, KCNK6, KCTD12, KCTD5, KDELR1, KDELR2, KLF10, KLF13, KLF16, KLF7, KLF9, KLHDC3, KLHL29, KLHL42, KRT7, LAMA5, LAMC1, LAMP2, LAPTM4A, LARP6, LASP1, LBP, LENG1, LGMN, LIMS3, LONP1, LOXL2, LPCAT3, LRP4, LRPPRC, LRRC3, LRRC40, LRRC59, LSM11, LSM7, LTV1, LYPLA2, LYSMD2, MAGED4B, MAGEH1, MAGOHB, MAMDC2, MAML1, MAP2K2, MAP3K10, MAPKAPK2, MARCKS, MARCKSL1, MARS2, MARVELD1, MAT2A, MAZ, MB21D2, MBOAT1, MCAM, MCL1, MCU, MCUR1, ME1, MED17, MEDAG, MEGF6, MEIS1, MELTF, METRN, METTL3, MEX3B, MEX3D, MFSD1, MGAM, MICAL1, MKKS, MLEC, MMP11, MMP14, MMP16, MOCS1, MPHOSPH10, MRPL15, MRPL32, MRPL36, MRPS18C, MRPS24, MRPS35, MRPS5, MSC, MSRB1, MSX1, MT1F, MTAP, MTHFD2, MTMR2, MTMR9, MYC, MYL12A, MYL9, MYO1E, MYO9B, MYOF, NADK, NAV1, NDFIP1, NDUFA1, NDUFA11, NDUFA6, NDUFA9, NDUFAF2, NDUFB2, NDUFV3, NECTIN2, NES, NEURL1B, NFATC2IP, NGF, NICOL1, NIFK, NME4, NOC4L, NOCT, NOD1, NOMO1, NOP16, NOPCHAP1, NOTCH1, NOTCH3, NPTXR, NR2F2, NRAS, NREP, NSUN2, NT5DC2, NTN4, NUAK1, NUDCD1, NUPR1, NUS1, NXPH4, NXT1, OGFOD1, OLFM2, OLFML2B, OSGIN1, OSTF1, OSTM1, OTUB1, P3H3, P4HA1, P4HA2, P4HA3, PAFAH1B1, PAIP1, PAK1IP1, PANK3, PANX2, PAPPA, PAQR3, PCK2, PDCL3, PDE10A, PDE3A, PDGFA, PDGFRB, PDLIM1, PDLIM3, PDLIM7, PEA15, PES1, PFN1, PGM2, PGM2L1, PGRMC1, PHGDH, PIGS, PIM1, PITPNA, PLAC9, PLBD1, PLBD2, PLEKHG2, PLP2, PLPP1, PLPPR4, PLXNA1, PLXND1, PMAIP1, PMEPA1, PNO1, POFUT2, POGLUT1, POLDIP2, POLR1F, POLR3D, POP7, POPDC2, PPFIA3, PPIB, PPIC, PPIH, PPIL1, PPM1K, PPM1L, PPP1R14A, PPP1R14C, PPP1R8, PPP1R9B, PPP2CB, PPP2R5B, PPP5C, PRCD, PREB, PREP, PRKAB2, PRKG1, PRMT2IP, PROB1, PRPF38A, PRRX1, PRRX2, PSME4, PSMG1, PTGER4, PTGFRN, PTGIR, PTGS2, PTP4A1, PTPN12, PTPN9, PTS, PURA, PWP1, PWP2, PYCR1, R3HDM4, RAB10, RAB18, RAB1A, RAB23, RAB31, RAB32, RAB33A, RAB42, RAB6B, RABAC1, RAI1, RAP2A, RARS1, RASD1, RASSF3, RBL1, RCL1, RCN3, RHOQ, RIOX1, RIPK4, RNF126, RNF168, RNF216, RP2, RPUSD1, RRP7A, RSU1, S100A11, SAP18, SCAMP3, SCAMP5, SCGB3A2, SCIN, SDC2, SDE2, SEC11A, SEC13, SEC61B, SELENOM, SELENOW, SEMA5A, SERP1, SERPINA3, SFRP2, SFT2D3, SGF29, SGK1, SH3PXD2B, SHANK3, SHB, SHC4, SIAH2, SIK1, SLC12A2, SLC15A4, SLC16A13, SLC17A9, SLC1A4, SLC25A25, SLC27A4, SLC2A6, SLC31A1, SLC35A4, SLC38A7, SLC3A2, SLC71A2, SLC7A11, SLC7A5, SLIT3, SMARCD3, SMIM12, SMYD2, SNAI1, SNAI2, SNX22, SNX4, SOCS1, SOD3, SPARC, SPCS1, SPINDOC, SPNS1, SPOCD1, SPRYD3, SPRYD7, SPTSSA, SRF, SRM, SRSF3, SSU72, STAM, STBD1, STK17A, STT3B, STX12, SULT1A4, SUSD2, SYDE1, TAF11, TAF13, TAF2, TAGLN2, TBC1D7, TBC1D9, TBCB, TBCC, TBL3, TCEAL7, TCIRG1, TDG, TES, TESK1, TGFB1, TGFB1I1, THG1L, THY1, TIMM10, TIMM44, TLCD3A, TLNRD1, TM9SF2, TMA16, TMED3, TMED9, TMEM11, TMEM115, TMEM119, TMEM120A, TMEM135, TMEM160, TMEM165, TMEM208, TMEM268, TMEM65, TP53RK, TPM2, TPST2, TRAF3IP2, TRAF4, TRAPPC14, TRAPPC3, TRIB1, TRIB2, TRIM38, TRMT61A, TSKU, TTLL12, TUBB2A, TUBB2B, TUBB6, TUSC1, TWF2, TXNRD1, UAP1L1, UBALD1, UBE2G1, UBE2J1, UBE2N, UCK2, ULK1, UQCRFS1, USP13, UTP11, UTP3, UTP4, VPS25, VSTM4, WAC, WDR18, WDR43, WDR46, WDR75, WDR77, WIPI1, WNT5A, XPO5, XPOT, YARS1, YIF1A, YPEL2, YWHAG, ZBTB42, ZC3HAV1, ZCCHC3, ZEB2, ZFPL1, ZNF217, ZNF593, ZNF598, ZNF622, ZNF703, ZNF8, ZNF804A, ZNF85, ZNF93, ZPR1, ZYX

Column: elife-92925-supp1.xlsx-Sheet1-Unnamed_7
Genes (304): ABR, ACAT1, ACIN1, ACOT7, ACTL6A, ADAM15, ADGRL4, ADPRS, AKR1C1, AKR1C3, ALCAM, ANGPTL1, ANKRD1, ANKRD30B, ANXA5, APOBEC3B, APOBEC3G, APOL2, APOL3, ARHGAP11B, ARHGAP22, ARL6IP1, ASPM, BCL2L12, BCL7B, BIRC5, BLVRB, BNIP3, BOLA3, BORA, BUB1B, C1R, C1orf35, CABLES2, CACYBP, CANT1, CAPN2, CARD6, CBR3, CCAR2, CCDC15, CCDC34, CCDC85B, CCL2, CCNB1, CCNB2, CCNF, CD59, CD68, CD82, CD9, CDC20, CDCA3, CDKN2A, CEMP1, CENPA, CENPB, CENPU, CENPW, CFAP20, CH25H, CHMP1A, CIMIP2A, CKS1B, CLDN11, CLDN23, CLEC2B, CMC2, COMTD1, COPRS, CP, CPA4, CPNE7, CTSK, CUTA, CYB5B, DBF4B, DCBLD2, DDRGK1, DHCR24, DHX35, DHX58, DHX9, DKK1, DNAJC8, DOCK10, DOK5, DOLK, DPF1, DRAP1, DYNC2I2, E2F7, ELP3, EMG1, ERG28, ESM1, EVC, FADD, FBXL19, FDFT1, FJX1, FN3KRP, FOLR3, FOSL1, FOXK2, GFPT2, GINS1, GLOD4, GMPR, GPR39, H2AC20, H3-3B, H3-5, HAS2, HAUS3, HIRIP3, HJURP, HMGA2, HMGCR, HNRNPC, HOMER3, HPF1, HSBP1, HSD17B7, HSP90B1, IER5, IGFBP1, IGFBP6, IL15, ILF2, IPO9, IQGAP3, ISOC1, JPT1, KCNMA1, KIF18A, KIF18B, KIF4B, KLHL21, KNTC1, KPNA1, KRABD1, KRT19, KRT34, KRTAP1-5, LACTB, LAGE3, LAMTOR1, LAMTOR4, LGALS1, LGALS3, LMNA, LMNB2, LOC101927180, LSM6, LY96, MAPKAPK3, MCM3, MCRIP2, MCTP1, MCUB, MFHAS1, MMP15, MOXD1, MPDU1, MRPL13, MRPL27, MRPS23, MT1E, MT2A, MTBP, MTHFD1, MTMR14, MVD, MXD3, NDUFS6, NFE2L3, NFKBIE, NINJ1, NKX3-1, NR0B1, NRP1, NRROS, NT5E, OIP5, PARP1, PARP4, PARP8, PCLAF, PDGFC, PGAM4, PGD, PHF19, PHLDA1, PI4K2A, PIEZO1, PIM3, PLAAT4, PLK2, PNMA1, PNP, PNPT1, POPDC3, PPM1G, PPP1R37, PREX1, PRR11, PSMB3, PSMB4, PSMC3IP, PSMD2, PTGER2, PTGES3, PTGFR, PTRH2, PTTG2, PTX3, RAB20, RAC2, RAD51C, RALA, RAP2C, RBX1, RFLNA, RGS17, RHBDD3, RIC8B, RIN1, RNASEH2A, RNF181, RPA1, RPS27L, RRM1, RRP1, S100A10, SACK1G, SAMD1, SAPCD2, SDCBP, SELENOH, SIVA1, SKA2, SLC11A2, SLC20A1, SLC25A1, SLC25A12, SLC35E4, SNRPA1, SNRPF, SOAT1, SOX12, SPAG5, SREBF2, SRGN, STEAP1, STEAP1B, STX1A, STX4, SUPT16H, TCERG1, TDRD7, TELO2, TFAM, TFAP4, TFDP1, TGFBR3, TIMM50, TK1, TLR3, TMEM132A, TMEM140, TMEM158, TNFRSF12A, TNFRSF1B, TNFSF10, TNFSF18, TNPO1, TOMM6, TOP2A, TPI1, TPMT, TRAIP, TREX1, TRIM25, TRIO, TROAP, TSLP, TSPAN5, TSR2, UBALD2, UBE2L6, UBE3D, UBL4A, UBR7, UCK1, UQCC2, UQCC3, VAT1, VEGFC, WDHD1, WTAP, XTBD1, ZBTB9, ZFYVE26

Column: elife-92925-supp1.xlsx-Sheet1-Unnamed_8
Genes (434): AATF, ABRACL, ADISSP, ADORA2B, AKR1B1, AKR1B10, ALYREF, AP5B1, APOL1, ARL6IP6, ARSI, ASF1B, ATAD2, ATAD5, ATP1B3, ATP6AP1, ATP6V0E1, ATP6V1B2, BAHCC1, BARX1, BAX, BAZ1B, BHLHE40, BID, BLM, BOLA2B, BRCA1, BRCA2, BRI3, BRIP1, BST2, C11orf96, C12orf75, C1QBP, C1QTNF1, C1orf159, C3, C6orf62, C9orf40, CALR, CBR1, CCDC86, CCL5, CCNA2, CD276, CD63, CD81, CDC45, CDC6, CDK4, CDT1, CEBPB, CENPM, CFB, CHAF1A, CHAF1B, CHST1, CHST2, CKAP2L, CKS2, CLDN1, CMPK2, CNOT1, CNOT9, COA7, COX8A, CRIP1, CSE1L, CSPG4, CSTB, CTSC, CTSS, CXCL1, CXCL2, CXCL3, CXCL6, CXCL8, CYC1, CYCS, CYP51A1, CYSTM1, DAD1, DCAF13, DCAF15, DCTPP1, DDA1, DDX39A, DDX60, DNAJB11, DNAJC9, DPM2, DTL, DTX3L, E2F1, EIF4A3, EIF5A, EIF5AL1, ELFN1, ELOVL1, EMP3, ERO1A, ESPL1, EXOSC2, EXOSC4, EXOSC8, FABP3, FADS1, FADS2, FAM50A, FASN, FASTKD5, FBXO5, FEN1, FGD1, FLCN, FOXC2, FOXD1, FUCA2, FUS, FXYD5, GADD45GIP1, GALNT2, GBP1, GBP4, GGH, GINS2, GLA, GLRX5, GNPTG, GRWD1, GTPBP1, H1-0, H1-10, H2AC18, H2AC19, H2AX, H2AZ1, HASPIN, HAT1, HECTD3, HELZ2, HERC6, HEXB, HKDC1, HLA-B, HLA-C, HLA-E, HLA-F, HMOX1, HNRNPA2B1, HNRNPAB, HRAS, HSPA14, HSPA9, HSPE1, ICAM1, IDO1, IER3, IFI27, IFI30, IFI35, IFI44, IFI44L, IFI6, IFIH1, IFIT2, IFITM1, IFITM3, IGF2R, IL6, IRF1, IRF9, ISG15, ITGA5, JAGN1, KIF11, KIFBP, KITLG, KLF6, LAMA1, LAMTOR5, LAP3, LAPTM4B, LDLR, LEMD2, LGALS3BP, LGALS9, LMNB1, LPCAT1, LRRC45, LSM2, MAD2L1, MAFK, MANF, MAP3K11, MCM2, MCM5, MCM6, MCOLN1, MDK, MED31, MELK, METRNL, MGST1, MICA, MIS18A, MLF2, MLPH, MMP3, MOGS, MRPL12, MRPL14, MRPL18, MRPL41, MRPS26, MRPS30, MTFP1, MYBL2, MYDGF, NAGK, NAGLU, NAPA, NCAPD3, NCAPG, NCBP2AS2, NCLN, NDC1, NDC80, NDUFAB1, NDUFAF4, NDUFS3, NEIL3, NELFB, NEU1, NFKBIA, NFKBIB, NMB, NOP10, NOP56, NOP58, NPLOC4, NUDT8, NUP188, OAF, OAS1, OAS2, OAS3, OASL, ORAI1, ORC6, P4HB, PA2G4, PARP10, PARP12, PARP14, PCSK9, PDIA3, PDIA4, PDLIM4, PEDS1, PFDN2, PFKL, PHF11, PHLDA2, PIAS4, PKMYT1, PLEKHO1, PLIN2, PLK1, PLOD3, POLA2, POLE3, POLQ, POLR2E, POLR3K, POMP, POMT2, PPA1, PPIF, PPP1R14B, PPP1R15A, PPP2CA, PRDX4, PRIM1, PRKCSH, PRMT1, PRPF19, PRSS23, PSMA2, PSMA3, PSMA5, PSMA6, PSMA7, PSMB1, PSMB10, PSMB7, PSMB8, PSMB9, PSMC2, PSMD1, PSMD14, PSMD3, PSMD7, PSMD8, PSMD9, PSME1, PSME2, PSME3, QDPR, QSOX1, QSOX2, RAB35, RAB5C, RAB5IF, RAB7A, RAN, RECQL4, REEP4, RENBP, RIGI, RNF114, RPF1, RPL22L1, RPN1, RPP21, RPP25, RRM2, RRP36, RRP9, RRS1, RSAD1, RTP4, RUSC1, S1PR3, SACK1D, SAE1, SAMHD1, SAP30, SBSN, SCARB2, SCD, SDF2L1, SDF4, SF3A2, SHCBP1, SHISA5, SIGMAR1, SKA1, SLC15A3, SLC25A13, SLC25A5, SLC4A2, SLC52A2, SLC5A6, SNRPB, SNX8, SOD1, SPC25, SQLE, SQSTM1, SRSF1, SRSF2, SRSF4, SRXN1, SSBP1, STARD4, STAT1, STC2, STUB1, SUV39H2, TALDO1, TAP1, TAP2, TATDN2, TBC1D10B, TBX2, TDP2, TEDC2, TGFBI, THOC3, TIMELESS, TIMM13, TIMM17A, TIMP1, TKT, TMED1, TMEM109, TMEM259, TMEM60, TMX1, TNFAIP6, TNFSF9, TOR1A, TPGS1, TPM3, TPPP3, TRA2B, TRIM21, TRIM28, TRIM47, TRIM5, TRIR, TRMT6, TSR3, TUBA1B, TUBB4B, TUBG1, TXN, TYMP, TYRO3, UBE2M, UBE2S, UBE2T, UBE2Z, UGDH, UNC93B1, USP18, UTP18, UTP20, UTP25, VKORC1, VPS18, VSIG10L, VWF, WDR12, YRDC, YWHAH, ZFPM1, ZNF316, ZNF367, ZNF469, ZNF787, ZNFX1, ZWILCH

Column: elife-92925-supp2.docx-0-Target
Genes (7): ALPL, BGLAP, COL1A1, GAPDH, HPRT1, RUNX2, SP7
